Source: Rummagene, which extracts columns of genes from supplementary tables. Genes are given as human symbols even where the study used another organism, and not in the table's order.

Genes (10): F12, F5, F10, F9, F2, F11, F8, F7, F3, ATP5PF
Column: biomimetics-10-00850.nxml-Table_7-Function; biomimetics-10-00850.nxml-Table_8-Function; biomimetics-10-00850.nxml-Table_9-Function; biomimetics-10-00850.nxml-Table_10-Function

Paper: PMC12731128
